Source: Rummagene, which extracts columns of genes from supplementary tables. Genes are given as human symbols even where the study used another organism, and not in the table's order.

Genes (44): ACACB, ADAMTS4, ANKRD6, ASXL2, BIN1, BPIFB1, CDKN1A, CRISPLD2, DAAM1, DCN, DUSP1, ELL2, FAM3C, FBXW8, FHIP1B, FICD, HBA1, HBA2, IGFBP5, IL6, IMPACT, JUN, KLF4, LILRB5, LMNA, MYC, NAMPT, NAP1L5, NCK1, OR5P2, PTGDS, PYROXD1, RABL6, RAI14, RSL1D1, SCGB1A1, SKIC8, SLPI, TMEM254, TRMT10B, TRPC1, VPS39, ZNF227, ZNF675
Column: Supplementary_Data2.pdf-236-NEPRO

Genes (48): ALKAL1, ALPL, ATRNL1, BMP2, BTG2, CAPN13, CFAP157, CH25H, CLXN, CX3CL1, CYSLTR1, DHRS2, FBLN1, GADD45A, HAS1, KCNK17, KDM6B, LRRC31, MCL1, MMP19, MSMB, MT2A, MUC5B, NCMAP, NPNT, PDE4B, PDZK1IP1, PEG10, PGC, PIM3, PLAUR, PLEC, RP1, RRAD, SCGB3A2, SEC14L6, SLC44A4, SPSB1, SPTLC3, SYTL1, THBS1, TMEM88, UBC, UGT2B15, VEGFD, ZNF331, ZNF385B, ZNF516
Column: Supplementary_Data2.pdf-237-aGADD45B

Genes (54): ABCA8, ADA2, AGR2, AGR3, ANK3, ANKRD29, CACNA2D2, CAVIN2, CD24, CFB, CLEC3B, CNN1, CRYM, CXCL2, CYP4B1, DUOX1, EPB41L3, FMO5, GAMT, ID4, IGSF9B, IRF2BP1, ITGB6, LAMA3, LARGE1, LDLRAD4, LMOD1, MAP3K14, NES, NKD1, NOG, PCDH7, PLA2G1B, PLSCR4, RAB7B, RAMP3, RCAN2, RNPEPL1, RRAD, SCGB3A1, SHROOM4, STX11, SYBU, SYNPO2, TBX4, TCIM, TMEM64, TRPV2, TSPAN7, TSPAN8, USP54, VSTM2L, WFDC1, ZBTB7C
Column: Supplementary_Data2.pdf-238-ATOH8

Genes (59): ADD3, ADGRL2, ANTXR2, ANXA3, APOL6, C7, CAV1, CAV2, CCDC71L, CLDN5, CMBL, CYP27A1, DIO1, DTNA, ENOSF1, ERICH2, F2R, FGL2, G0S2, GYPC, HEYL, HS6ST2, ITPRID2, LIMK2, MAMDC2, MAN1C1, MAP1B, MBP, MGP, MINDY1, MMP7, MS4A7, NRGN, NRIP3, NUDCD3, OLR1, PHACTR1, PISD, PLEKHO2, PPP1R14C, PRR5L, PTGS2, RGS2, RNF185, SCARA3, SERPINE1, SLC6A9, SLCO2B1, SYNE1, TFEB, THBD, TLNRD1, TNXB, TRIM22, TTC39A, UBXN10, VSIG4, WNT4, WTIP
Column: Supplementary_Data2.pdf-239-SIPA1L3

Genes (59): ABCA3, ACADSB, ADAMTSL2, ADGRA3, ADIRF, AMOTL1, APOBR, ASRGL1, AXIN2, BTN3A3, CPNE2, CRACR2B, DAPK1, EPB41, FABP5, FAT4, FRMD4B, FXYD6, GADD45A, GEM, HPGD, HSD17B6, IGFBP2, IRX2, ITGA6, KLHL21, LMCD1, MOB3B, NDNF, NFIA, NFKBIE, NR2F1, PDE4DIP, PKD1, PLK3, PLSCR3, PPP1R9A, PRR12, REPIN1, RNF144B, SCAF1, SCGB1A1, SERPINA1, SGK1, SHE, SLC27A3, SLC49A3, SLC4A4, SLU7, STEAP3, STEAP4, TBX2, TEF, TLR2, TMEM243, TRIB2, TTC39C, ZBED4, ZNF444
Column: Supplementary_Data2.pdf-240-CABLES1

Genes (59): ACE, APOL1, AQP4, ATP13A2, B4GALT2, BMP3, C1QA, C1QC, C3, CBX6, CCM2, CCNJL, CD4, CIMAP1B, CLEC14A, COL4A3, CXCR4, DEPP1, DIPK2A, DST, ETS1, FPR3, FSTL3, GPC3, HIP1, HYI, ID1, KIAA0930, LCP1, LIMS2, LRIG1, NR2F2, NR3C2, NRP2, NT5DC2, PALM2AKAP2, PAPSS2, PDLIM3, PES1, PHC2, PLEKHO1, PPP1R14A, PRDX6, PTPRC, QDPR, RGCC, SDC3, SF3A1, SFTPD, SGSM3, SPTBN1, SYNPO, TBC1D24, TCF21, TENT5A, TRPM4, TSPAN15, TYMP, UBE2E3
Column: Supplementary_Data2.pdf-241-TRIM56

Genes (59): ACP5, ALG12, ARHGEF1, BCL3, CAMK1D, CCL18, CD302, CDH5, CLIC3, COLEC12, CRIM1, CUL7, CYBA, CYBRD1, DPYSL3, DUSP1, EIF3L, EPAS1, ETS2, FAM174A, FBXW11, FXYD3, GAS6, GPC4, ITGA9, KCNK5, LDLRAP1, LURAP1L, MAGI1, MAOA, MEPCE, MGLL, NAMPT, ODC1, OGDH, PCBD1, PHLDB2, PKIG, PLPP3, POLR3H, PPP1R15A, SAMD4B, SEC24C, SLC22A3, SOD3, SPI1, SQOR, SS18, ST7, TGFB1, THRA, TMEM98, TNFSF13, TNRC6B, TRABD, ZBTB4, ZFP36L2, ZMIZ2, ZNF552
Column: Supplementary_Data2.pdf-242-POMGNT1

Genes (58): AAMP, AGO1, AKAP13, ANXA6, APOC1, ARHGAP31, ARL6IP5, ATF3, ATP8A1, C1QB, CGNL1, CHKB, CLINT1, COL4A2, CREB3L1, CTSS, DDAH2, EIF3D, ELAPOR1, ENC1, ENG, EPN1, EVL, FCER1G, GM2A, GPNMB, GSAP, IGFBP5, IL13RA1, IMPDH2, IRF1, ITGB2, ITPKC, KANK2, KCTD12, KDM6B, MAP3K6, MAST4, MAT2B, NFKBIZ, NRIP1, PARP8, PECAM1, PLXDC2, RBFOX2, SELENOP, SH2B1, SLC29A1, SLC41A1, SLC43A2, SUN2, TGM2, TOB2, TRIP6, TUBA4A, UBLCP1, VCL, WIPF1
Column: Supplementary_Data2.pdf-243-LRRK2

Genes (58): ACO2, AHCYL2, AHNAK, AKT2, BTG2, C4BPA, CD68, CFD, CST1, CYBB, DBN1, DDX56, EGLN2, EIF3K, FASN, GALNT10, GTPBP6, H4C5, IER3, KIF1C, LSP1, LTBP1, LTBP2, MET, MPST, MSN, MYH14, MYL12A, OBSL1, PACSIN2, PIM3, PLAAT4, POLDIP3, POM121, PRPF8, PRRC2A, PTGDS, RAP1GAP, RCAN1, ROCK1, RRAS, S100A16, SEC11C, SELENON, SERPING1, SKI, SLC4A2, SOD2, SREBF2, TNS1, TRIOBP, TXLNA, UBE2G2, VASP, VWF, WDTC1, WFS1, ZYX
Column: Supplementary_Data2.pdf-244-MFGE8

Genes (55): ABHD2, ADI1, AGER, ANXA5, APOE, ARRDC3, ATP1B1, CAPG, CAVIN1, CCN2, CDC42EP1, CIITA, CLIC4, COL4A1, CTSH, DDR1, FIS1, FLNA, FOXP1, GLUL, HADHA, HLA-DMB, IFI30, IGFBP4, IL6ST, LAMP3, LBH, LENG8, LITAF, MACF1, MAP7D1, MT2A, NME3, NOP53, NUPR1, PHLDB1, PIGR, PPP6R2, RNF145, S100A14, SELENBP1, SELENOM, SLC39A8, TAGLN, TGIF1, THBS1, TLE2, TLN1, TPPP3, TSPO, TTC1, TXNIP, TYROBP, WDR1, WFDC2
Column: Supplementary_Data2.pdf-245-LTBP4

Genes (60): ACTA2, ACTB, AKT1S1, APOL3, B2M, BCAM, BRI3, CCDC106, CD44, CD74, CEBPD, COQ8A, CST3, CTNNB1, CYB5A, CYFIP2, DAB2, DDX17, DOCK4, EEF1B2, EEF2, EIF4B, FCGRT, FHDC1, FTL, GLYATL2, HLA-DPA1, HLA-DPB1, HLA-DRA, HLA-E, HNRNPDL, IGFBP7, ITM2B, MAP3K20, MCL1, MYH9, MYL9, NAPSA, PCDH20, PFN1, PSAP, PSMA2, PTMS, RAE1, S100A6, SCUBE2, SDC4, SFTPB, SLC34A2, SLIT2, TFIP11, TMSB4X, TPM2, VIM, WNT7B, XBP1, ZBTB18, ZC3H7B, ZFP36L1, ZSWIM8
Column: Supplementary_Data2.pdf-246-NFIC

Genes (57): ABL1, ACTN4, AEBP1, ANO4, AXL, CALD1, CD93, CFLAR, CISH, CRTAC1, DHX30, EEF1G, EMILIN1, EP300, ERF, FCGR3A, FILIP1L, FKBP8, G6PD, GABARAP, GATM, H2AZ2, HERC1, HIC1, HSD17B4, ID3, KCNMB1, KLHL2, KMT2E, LMTK3, MYO1C, NREP, NRXN3, NUDCD2, OVOL2, PILRB, PLEKHM2, PLS3, POGZ, PPP1R18, PRG4, RHBDD3, SAMHD1, SAP30L, SERINC5, SLC15A3, SNRK, TENT5C, TMPRSS2, TNFSF12, TNIP1, TPD52L1, U2AF2, UBTD2, ZNF428, ZNF503, ZNF787
Column: Supplementary_Data2.pdf-247-NOSIP

Genes (59): ALCAM, ALDH5A1, ANO1, ARHGAP17, BTN3A2, C2, CCL2, CELF2, CES3, CYP4X1, DMAC2, EML2, FBLN5, FBXO7, FHL2, GABARAPL1, GNG12, GUCD1, HECA, IGFBP3, JMY, KLHL5, LAMC2, LZTS3, MEF2A, MFN2, MRC1, MYL12B, NCAPH2, NCOA7, NEDD9, NUDT3, PER1, PMM1, PTPRG, RASGEF1B, SEMA3F, SFI1, SLC35B2, SMARCA2, SMCHD1, SMDT1, SMTN, SOX4, SPRY4, TAB1, TBC1D2B, TCF20, TCN2, THG1L, TM7SF3, TMEM168, TNFAIP8, TPST2, TTLL12, WLS, ZHX2, ZNF587B, ZNRF3
Column: Supplementary_Data2.pdf-248-CIRBP

Genes (59): AKNA, AMMECR1, ANAPC16, ARHGAP23, ARHGDIB, CCNDBP1, CDK6, CEBPA, CREB3L2, DENND2A, DIAPH2, DPH2, FASTKD4, FLRT3, GPX3, IL6R, LGI3, LIMK1, LTBP3, LZTS2, MAGED1, MAPK13, MED29, MIEF1, MYC, NAB1, NCDN, NPR1, NTPCR, PATZ1, PBX1, PIK3IP1, POLR3E, PPP4R1, PREX2, PRPF31, PSMB8, PURA, PURB, RBM15B, RGS14, RHOBTB3, RNF44, SCNN1A, SELENOO, SERPIND1, SLC25A16, SORBS2, SPSB1, ST13, SUSD6, TBX5, TEAD2, TES, TMED4, UBTD1, VAV1, WASL, ZMIZ1
Column: Supplementary_Data2.pdf-249-MYEF2

Genes (59): ABCC4, AIF1, ALOX5, ALOX5AP, ARPC1A, B3GNT8, BAG6, BRD1, CCDC9B, CD37, CERK, CFTR, CLDN1, CPT1B, CPT2, CTDSPL, ECH1, ELF5, EPPK1, EPRS1, ETV1, GTF2I, INSYN1, ITGB4, ITPR1, KEAP1, L3MBTL2, LAMTOR4, LRP2, MMP15, MS4A6A, MTMR3, NABP1, NDST1, NID1, NPDC1, NXF1, PALLD, PAPSS1, PDIA4, PMPCB, PREX1, RNF215, ROBO1, RORC, SNX18, SPDEF, STAT5A, STK35, TBC1D10A, TBC1D2, TFPI, TMEM163, TNFRSF14, VIPR1, VPS52, YTHDF2, ZC3H12A, ZSCAN18
Column: Supplementary_Data2.pdf-250-RTL5

Genes (59): ADCY7, AHDC1, ANGPTL2, ANXA7, ARF5, ARHGEF17, CAT, CCL20, CDK14, CFH, CNKSR1, DBNL, DCAF8, FGFR3, FOXQ1, GALNT13, GIT1, GTF2H4, HSCB, IFRD2, IGF1R, IRF3, IRF8, ISCU, KLHDC3, LAPTM5, LDLRAD3, LIMD2, METRN, MPPE1, NBR1, NFKB2, NIBAN1, NUCB1, PARP4, PDE4D, PLCG2, PLEKHG2, POLG, RABGGTB, RASA1, RASSF5, ROBO2, RXRB, SEL1L3, SESN3, SGPL1, SH3PXD2A, SPIRE1, STK25, TMEM238, TSPAN12, TYRP1, UQCC5, VPS13A, YKT6, ZNF629, ZNF687, ZNF862
Column: Supplementary_Data2.pdf-251-SGMS1

Genes (59): ABCG1, AFG3L2, AMT, ANKDD1B, APBB1, ATG9A, CACNA2D3, CASP6, CD34, CD81, CLUH, DNAJB9, DNAL4, FOLR1, FOXF2, GNAI2, GRK3, HBA2, HBP1, HIPK2, HLA-DMA, ILK, KANK1, KLF10, LRRC8B, LUC7L2, MFAP4, MIMS2, MINK1, NCOR2, NDUFS1, NPTXR, PHACTR2, POLR2A, PTPRU, PUM1, QSOX1, RIN3, SASH1, SBK1, SEC14L2, SEC23B, SLC23A2, SPRY1, SRGN, SYMPK, TKT, TPP2, TRIM28, TSEN34, TSHZ2, TTC21B, UBA3, USP14, VEGFB, VPS26A, ZCCHC24, ZNF358, ZNF692
Column: Supplementary_Data2.pdf-252-MINDY2

Genes (59): ABCA13, ACVRL1, ADGRD1, ADRB2, ALDH3A1, ARMCX2, ARSA, CAMTA2, CCND2, CHIA, CHIT1, CTSF, DUOXA1, EIF4ENIF1, ELMO2, ELOA, ERG, ERGIC1, GDF10, HNMT, IGSF6, IL33, KIAA0319L, KLF4, LHFPL2, LTA4H, MID1, MIDEAS, MORC2, OAZ2, OPHN1, PLCG1, PLLP, PML, POM121C, PON2, PWWP2A, RARA, RFX5, RGL2, RGS16, RHOBTB1, RNASE1, RTN4RL2, SESTD1, SETD7, SHANK2, SLC15A2, SOCS1, STRN4, TANC1, TOMM7, TRAK2, VPS13C, VPS13D, WIF1, YWHAH, ZCCHC3, ZNF865
Column: Supplementary_Data2.pdf-253-IDO1

Genes (59): AGPAT1, CARD16, CDKN1C, CHPF2, CNPPD1, CTSO, DDIT4, DMWD, DPYD, DTX4, ECI1, EIF4E3, EML3, EOGT, FAM89B, FLNB, FMNL2, FOXJ3, HERC4, HEXB, IMPA2, ITGAX, ITPR3, KAZN, KDM3B, KIF13A, LARP1, MZF1, NAPG, NCOR2, PBXIP1, PCDH17, PELP1, PLEKHG3, PON3, PPM1M, PRR14L, PTPN23, RAC2, SGPP2, SIRT1, SKIC3, SLC26A5, SLC35F5, SLC40A1, SSC5D, TBC1D4, TCF7L1, THOC5, TMEM125, TMEM129, TOX, TPGS1, TRIM8, TSPAN17, TSPYL2, TXN2, UBE2D4, ZNF609
Column: Supplementary_Data2.pdf-254-MAZ

Genes (60): ACTG2, ADAMTS5, AHR, ANO5, ARRB2, BAZ1B, CALCRL, CAPN9, CCL5, CITED4, COL4A5, CYP7B1, DACH1, EHMT2, ELL2, FCGR2A, FOXP4, FYCO1, GBP4, GIGYF2, H6PD, ID2, IFI16, IGSF8, IL1R1, ITGA1, LAP3, LHFPL6, LIMCH1, LOXL1, LRP3, MAP4, MARCO, MCEMP1, MTURN, NOL3, PARP3, PDGFRA, PHLDA1, PIM2, PINK1, PLD3, PLEKHA2, PLEKHB2, PLXNB2, PTP4A3, PTPRB, RACK1, RAMP2, SEH1L, SHH, SLTM, SRM, ST6GAL1, STK40, SVEP1, TRIM26, UBA7, VPS72, ZNF710
Column: Supplementary_Data2.pdf-255-TPM1

Genes (60): ACO1, ADSL, ANKRD44, AP2A1, AP5B1, BCL9, CABP4, CCL21, CD14, CDON, CENPB, CPSF4, CSTF1, CTSE, CXCL16, DDX24, DMD, EGR2, EHF, FAM43A, FGG, GGTLC1, IKZF1, IRAK1, ISG20L2, ITPRIP, KCNS3, LPL, MRC2, MRTFA, MTCL2, NATD1, NFATC1, OSBPL1A, OSBPL9, PAK4, PLD2, PODXL2, PPP6R1, RBM28, RGS12, SEMA3C, SFTA2, SLC25A23, SLFN5, SMAD6, SNAPC2, SOAT1, SORL1, TADA2B, TGFB1I1, TREM2, TRRAP, UROD, VAMP2, VLDLR, VSIR, ZBTB45, ZBTB48, ZKSCAN1
Column: Supplementary_Data2.pdf-256-CLDN12

Genes (60): ADCY9, ANKRD17, ANKRD65, ARHGEF38, ATP5F1A, ATP9B, BACE2, CACHD1, CCDC68, CDR2L, CLEC10A, CPEB4, CSF3, CSNK1E, DIP2A, DLGAP1, EIF4A2, ERMAP, EXOSC5, FUZ, GALNT3, GBP2, GRWD1, GSK3A, HOMER2, IL17RE, LIPA, MACC1, MAFB, MSANTD4, NOD1, NUMA1, PAF1, PAFAH2, PHF1, PIK3R2, PIM1, PODN, POLD2, PPP1R12C, PYGB, RGS19, S100A9, S1PR2, SELPLG, SERTAD1, SH3BP4, SLC35A4, SLC66A2, SLFNL1, SOX5, SZT2, TGFBI, TOR3A, TRIM38, TUBGCP6, URGCP, VAT1, XDH, ZNF592
Column: Supplementary_Data2.pdf-257-SYTL4

Genes (58): ALKBH5, ARID5B, BCL2, BCL7B, BCL9L, CCDC97, CHSY1, COL8A1, CXCL8, DAXX, DOCK8, ELF1, EMILIN2, ERI3, GLIPR1, GORASP1, GRK5, INHBA, ITM2A, KCNK3, LAMP1, MAF, MAPKAPK3, MTCL1, NFKB1, NISCH, NSUN4, NUB1, PANX2, PCDH18, PI4KB, PLA2G4C, PLBD1, PLCB3, PLEKHA6, RAB32, RAB34, RDH13, RNASEK, SACK1E, SBNO2, SDCCAG8, SERPINB1, SF3A3, SHANK3, SIX5, SLC25A13, STRADB, SULT1C2, SYNGAP1, TMEM100, TNFSF9, TOR1AIP1, TRMU, TSPAN2, UCP2, VASN, ZNF827
Column: Supplementary_Data2.pdf-258-GAL3ST1

Genes (60): ADAMTS8, ADH5, AMFR, ANKRA2, APCDD1, ARHGAP6, ARRDC4, B4GAT1, BICC1, BUD23, CALCOCO1, CHI3L1, CMTM4, CNOT12, CSK, DHDH, EIF4A1, FBXO38, FBXO42, FCN3, FMO2, GALNT7, GSTK1, IFI35, IFIH1, ING4, IP6K1, JMJD1C, LRRC32, MAN2B1, MMUT, MYH10, MYO18A, MYO1D, NDUFB2, NFYA, OSGIN1, PIGC, PLPPR1, PRDM6, PRELP, RAI1, RBM5, RCC1L, RERG, RETREG3, RFX1, RSAD1, RTL6, SLC30A5, SLC35H1, SMAD1, SYPL1, TADA3, TNPO1, TYSND1, VARS1, ZC3H4, ZNF574, ZNF655
Column: Supplementary_Data2.pdf-259-HIBADH

Genes (59): ABCB7, ACADM, ADPRS, ALDH16A1, ALG13, ANXA4, ARHGEF16, ATP2C2, ATP5F1D, BCL6, BMP2K, C1QTNF7, CAMK2D, CCDC50, CPVL, CXCL3, CYFIP1, DACT3, DENND2D, EDNRA, EFHD1, ELN, FAH, GGA2, HIGD1B, HNRNPH3, HPS4, MAGED2, MAML3, MAP2K7, MPEG1, MYLK, NOL12, NRP1, PITPNM3, POLR1B, PRAF2, PTGIS, RALBP1, SERPINB9, SH3RF2, SIRAL2, SLA, SLC35F3, SLC46A1, SMARCA5, SNX1, SNX33, ST3GAL1, SUMF1, SYNGR1, TBX3, THSD4, TNK2, TRIM4, UPF1, ZBTB7B, ZNF224, ZSCAN25
Column: Supplementary_Data2.pdf-260-MCAM

Genes (59): ACOT13, ACSL4, ADGRA2, ALDH3A2, ANKFY1, APEH, BEND7, C5AR1, CEP192, CLASRP, CTDP1, CYRIA, DLG3, EHD4, EVPLL, F13A1, FAM114A2, FGF18, FUT2, GMFG, GSTO1, GTPBP1, GUCY1A2, HEXIM1, HK1, HYAL2, IL4R, KIAA0408, KLF9, LAIR1, LNPEP, MTR, NAIP, NCOR1, NFE2L2, NLRP2, OTUD7B, PAFAH1B3, PDZD2, PROM1, RAB29, RAPGEF5, RBP1, REEP1, RINT1, SCO2, SH3BGRL, STK17B, TLE5, TMEM164, TMEM204, TOM1, TSC22D1, TSPYL1, TTC28, WDR6, XRCC6, ZBED8, ZBTB22
Column: Supplementary_Data2.pdf-261-PPP3CA

Genes (59): ADAP2, AGAP3, ALKBH4, ANKS1B, ARHGEF11, ATP10A, ATP2C1, BLTP3A, BRAF, CD151, CD53, CEP170, CLN3, COMMD7, COMMD9, CUL1, DDX5, DIMT1, ESD, HMOX2, HUWE1, ISM1, ITGA4, ITGB3, JAML, L3MBTL4, MARVELD1, MGAT1, MSR1, NCOA4, NDUFA3, PDLIM7, PEX6, PLXNB1, PRKD2, RAB38, RELB, ROGDI, RREB1, RTN4, SAMM50, SCMH1, SCTR, SGPP1, SLC11A1, SLC12A2, SLC12A4, SLC35E2B, SMCO4, SNRPA, ST6GALNAC5, STARD13, STK10, TCAF1, TCF12, THRB, TMEM37, VSIG2, ZNF331
Column: Supplementary_Data2.pdf-262-MCCC2

Genes (56): ARHGEF5, ARPIN, B3GALT6, BIN1, CAMKK1, CBY1, CCDC88A, COX4I2, CTDSP1, DBI, DPP7, EARS2, EIF4EBP3, ETHE1, ETNK1, GEMIN5, HEATR3, HTRA1, IQSEC1, KLHDC8B, LRP4, LRRFIP2, MID1IP1, MMP28, MST1R, MTERF4, MTFR1L, NCOA1, NDUFAB1, NEK7, NIPSNAP1, NPC1, PCSK9, PIK3R3, PRICKLE1, PRICKLE4, RBFA, RGMB, RIPOR1, RNASE4, ROBO4, RTCB, SARM1, SCAP, SCARB1, SHF, SLC8A1, STAT6, TBL3, TSLIG3B, TUSC3, UGGT1, VWA2, ZKSCAN3, ZNF672, ZNF777
Column: Supplementary_Data2.pdf-263-ZNF460

Genes (60): ACOT2, ARB2A, ARHGEF10L, ARHGEF19, ARSB, ASAP3, BGN, CACNB4, CCDC69, CLK1, COQ8B, CPED1, CRYAB, CUL3, DDX21, EMC7, ESAM, EXPH5, FABP4, FAT1, FXR2, GCAT, HCLS1, HDAC5, HMG20A, HOMER3, LAYN, LMF2, MAGEH1, MAML2, MOSPD3, MTCH1, MTFP1, NECTIN3, NTN4, PDGFC, PEX1, POLK, PPP1R37, PPP1R3C, RBM38, RBM47, RCAN3, SGMS2, SLC22A23, SLC47A1, SMYD3, SPNS2, ST6GALNAC1, TCEAL1, TCF4, THOC2, TLN2, TMEM184B, TMOD3, TWF2, UBB, UBQLN2, UPP1, ZBTB7A
Column: Supplementary_Data2.pdf-264-JUN

Genes (59): ADNP2, AFAP1L1, ALDH4A1, ANKRD54, ARHGAP18, ARMC7, ATL2, CCNG1, CTIF, CTSL, DDX50, DTX3, EMC10, FCHO2, FGFRL1, FJX1, FOXO1, FSCN1, GGT6, GIGYF1, GRB14, HMGN4, HOXD1, HS6ST1, HSP90AB1, ISOC2, KANSL1, KCNK1, MACROD1, MED12, MEGF8, MEIS1, MICU1, MMP24, NHSL1, NPTN, PELI2, PHGDH, PLK2, PNPLA6, PRKG1, PSTPIP1, PTOV1, PTPRM, PXDC1, RAB3GAP2, SASH3, SIPA1, SLC35C1, SREK1, SRF, TMLHE, UBE2E2, VASH1, VCP, ZMYND8, ZNF302, ZNF548, ZZEF1
Column: Supplementary_Data2.pdf-265-CADPS2

Genes (60): ABCF1, ABHD16A, AKAP9, ATP6V1B2, BLMH, BRD2, BRPF3, CCAR1, CCDC85B, CD163, CHTF8, DAG1, DNAJC4, EID1, FNIP2, FREM2, FZD7, GPR68, HCFC1, HKDC1, IFI44, IGIP, IRS1, JAK1, JCAD, MAN2C1, MAPK12, MCM3AP, MFSD12, MLLT6, NAXD, NMNAT1, PARVG, PDGFB, PIK3C3, PIK3CD, PSD4, RHBDD2, RTF2, S100A13, SDR42E1, SENP3, SPOCK2, SSBP2, TAF1C, TBC1D22A, TFPT, TGFB2, TMC4, TRAPPC3, TSC22D4, TXNDC15, UBE4B, UBL4A, VMA22, WASF3, XPC, XPNPEP3, ZNF264, ZNF783
Column: Supplementary_Data2.pdf-266-SLC7A11

Genes (60): ACAA1, ADAM19, ADD1, ARMCX1, ARPC1B, ASCC1, ASMTL, CADM4, CAPN5, CARS2, CASD1, CCDC125, DENND4B, DNALI1, EBF4, EIF4EBP2, ERCC1, FASTK, FKRP, FOXK1, GEMIN4, GIMAP4, GLB1L2, GNAI1, GPR153, IVNS1ABP, KLF5, LRP5, MCAT, MCU, NAGA, NDUFV2, NOAZFP, NOL9, OSCAR, PABPC4, PARP10, PBRM1, PEBP4, PIGT, PNKP, PRKAG2, PRXL2B, PTCD1, RASAL2, RDH16, RETREG2, RGS9, RING1, SARDH, SDR39U1, SOCS2, SPART, SPNS1, STAC, STAT5B, TAPBP, XRCC5, XRN2, ZBTB20
Column: Supplementary_Data2.pdf-267-GJB1

Genes (60): ACADL, ALDH1A1, ANGPT1, ANTXR1, BIVM, BLTP2, BTBD9, CCHCR1, CDIP1, CENPV, CES2, CLCF1, CLEC7A, COL23A1, CORO1A, CYGB, DLD, DOCK10, FA2H, FAAP20, FAM53C, FBXL17, FGR, GCHFR, GPD1, IGBP1, IPO13, KCNMA1, KCTD1, KYNU, LRP8, MIB1, MKNK2, MOB3C, NFIX, NFKBIA, NPR3, NUP62, PLA2G6, PPP3CB, PRAG1, RAPGEF1, RGL1, RNF123, SH3BP1, SIRAL1, SMIM22, SNRNP70, SPON2, TBC1D14, TBXAS1, TLE4, TMEM59, TP53INP1, TRANK1, TUBB6, ULK2, VAPA, XAB2, ZEB2
Column: Supplementary_Data2.pdf-268-SMC1A

Genes (59): ACY1, ALDH9A1, ANKRD10, ARHGEF28, BANK1, BLVRA, BMF, BTF3L4, CD99L2, CHADL, CLPTM1, CLSTN3, CMPK1, CNP, COA1, CSF2RB, CYP4V2, DAB2IP, DISP1, DYSF, EIF1AX, EIF4H, ELAC2, ELP2, EPHB4, FAM171A2, GAB2, GFRA3, GNL1, HADH, IL7R, IPO5, MAPK4, MATN2, NCKAP5, NEO1, OSM, PDZRN3, PJA1, PREPL, PYGO2, SH2B3, SHISA2, SHROOM3, SLC35A1, SLC38A2, SMIM15, SNU13, SPEN, TAP2, TARS2, TMED3, TMEM35B, TRMT2A, TUT4, USP22, USP5, WDFY4, ZNF880
Column: Supplementary_Data2.pdf-269-SEPTIN10

Genes (60): ABR, ARHGAP35, ARHGAP8, ARNT, ASH1L, BAHCC1, CAVIN3, CD52, CD82, COG7, DNAJC3, DNPEP, DOK2, EDN1, EVA1A, FGFR1, FHL3, GGA1, GMEB1, GNL3L, GTF3C1, GUCY1A1, HIRA, HLA-F, HRH1, HSPB6, IFT172, KLHL42, LMNA, MARCKS, MBD1, MKLN1, MON1B, MTMR6, NADK, NNMT, NOM1, OAF, PALM, PER2, PLEKHF1, PRKRIP1, REPS2, RNF20, SAMD1, SHC1, SLC43A3, SMG9, SNX22, SPAG7, SRRD, STK38L, TAP1, TBC1D16, TMCC2, UBL3, UNC13B, VARS2, VRK3, YAP1
Column: Supplementary_Data2.pdf-270-HMGCL

Genes (60): AGPAT3, AIFM1, ANO6, AP3M1, APH1A, APOD, ARFGAP3, ATF5, CASKIN2, CASP8, CDKL2, CMTM3, CMTR1, CREM, CRISPLD2, CUTA, DEGS2, DOCK11, DUT, ENTPD1, EP400, FEZ1, GASK1B, IDUA, IFT27, IL6, INPP5J, ITGB8, IVD, LIMS1, LMTK2, LRRN2, LSM2, LURAP1, MAP2K3, MTPN, NCF4, NCKAP1L, NF2, NR3C1, PCIF1, PID1, PPP1R35, RNF214, RPA1, RPAP1, SACM1L, SCAMP1, SH3BP2, SLC39A1, SLC44A3, SMAD7, STK4, SYF2, TANK, TMPRSS3, TYW3, UFC1, WNT11, ZNF322
Column: Supplementary_Data2.pdf-271-EIF2A

Genes (59): ABI3BP, ACADVL, ADAMTSL4, AP4M1, ARL4A, CDC5L, CEP68, CTSB, CYREN, DISC1, EHBP1L1, EIF4G3, EPG5, FERMT2, GALE, GPATCH3, GYS1, HMGXB3, IBA57, IBTK, IFIT3, IL2RG, ITGA10, ITM2C, KCND3, KCNQ1, LAT2, LGR6, MANF, MCC, MGA, MTREX, MYO9B, NME4, NOTCH3, OR2A7, OSER1, PAMR1, PHF23, POLM, POLR3C, PRDM1, PRUNE1, RTKN2, SDSL, SH3BP5L, SNED1, SORT1, SUPT5H, TBC1D5, TECPR1, TMOD1, TOX3, UBD, VPS36, WDR75, ZBED11, ZBTB21, ZNF277
Column: Supplementary_Data2.pdf-272-RFX2

Genes (59): AKAP1, AKAP6, ARHGAP24, ARK2C, ATG12, BICRA, BMPR2, BTN3A1, CABIN1, CALM3, CDS2, CYTH3, DTNB, DUSP16, FAM219B, FOXRED2, HDAC10, HDAC8, HLX, HSPB2, HSPG2, IFT140, IRAG1, ITPKB, KIAA0040, KPNA6, LAMC1, LPXN, LRRC4, MAP3K1, MAP3K11, MAPT, MAT2A, MBD5, MCM7, MEF2C, MGST2, MGST3, NOTCH2, NR2F6, PTGER4, SCARF1, SIGLEC1, SLC12A9, SLC30A1, SLC35F2, SNRNP25, ST3GAL6, TMEM176B, TRPC6, USP48, XIAP, ZBED3, ZDHHC2, ZMAT5, ZMYM4, ZNF436, ZNF507, ZSWIM7
Column: Supplementary_Data2.pdf-273-MNDA

Genes (59): A4GALT, ADGRF5, AREG, ARID1B, ATF2, BCKDHA, C2CD2, CASP2, CHD4, CLCN5, CLIC2, CSF3R, CYB5R3, DCHS1, DMPK, DYNC1I2, EXOC2, FMR1, FOSL2, FYB1, GOLIM4, HERPUD1, KDM1A, MIA2, MREG, MTOR, MYO10, NCEH1, NRXN2, P2RY2, PGM2L1, PHF3, PI4KA, PIK3CG, POLD1, PREP, PRICKLE2, RABGAP1L, RASL11B, RBM22, RIPK1, SIRT2, SLC25A10, SLC25A17, SOX2, SPPL2A, TAFA5, TIFA, TIGD5, TMEM222, TNRC6A, TOLLIP, USP27X, UXS1, WDR13, ZBTB17, ZBTB40, ZNF185, ZNF512
Column: Supplementary_Data2.pdf-274-GNA12

Genes (59): ACKR1, ACSS3, AGTRAP, ATP5MC3, BCORL1, CD3D, DBNDD2, DPH1, EID2, EMD, EPHX2, EPN2, EVA1C, FAM174B, FBXO34, GFPT1, GPSM3, HDHD2, HERPUD2, HSD11B2, IMPACT, INAFM1, KBTBD2, LEMD2, MAGI3, MALT1, NINJ2, NLGN2, NR1H2, NSA2, ORM1, PAQR5, PAQR7, PPP1R11, PRKAA1, PROM2, PYCARD, RASL12, RERE, SEMA4A, SH3TC1, SMIM20, STK11, SUCLG2, SYK, SYT16, TAGAP, TCTA, TFE3, TLE1, TMEM42, TOMM34, TPPP, TRAK1, TSPAN1, ULK3, WDR46, ZBTB33, ZNF784
Column: Supplementary_Data2.pdf-275-USP40

Genes (59): ACACB, ADO, ARHGAP4, ARHGEF18, ASCC2, BIRC3, CA11, CCDC88B, COX7C, CXCL5, CZIB, EPSTI1, ESYT3, FAM53B, FGF9, FHL5, FLI1, FZD1, GPBP1, HERC3, HMGA1, INPP1, JCHAIN, JPH2, KAT5, KDF1, KREMEN1, LARS1, LUZP1, MAN2A2, MAST2, MAU2, MXD4, MYOCD, MYOZ1, N4BP2L1, NAPEPLD, NIPAL3, PIAS3, PICK1, PMAIP1, PSMB10, PTPN6, REV1, RFLNA, RIPK4, RNF187, RSBN1, RUFY2, SNX30, TNIP3, TP53, TXNDC5, UBFD1, UBR2, WBP1L, ZNF3, ZNF345, ZSWIM9
Column: Supplementary_Data2.pdf-276-PHACTR4

Genes (60): ADARB1, ANG, ARAP1, ARHGAP25, ARHGAP44, ARMCX6, BAX, CAPN12, CARMIL1, CD86, CDC42EP4, CHI3L2, CPEB2, CXCL13, CYTIP, EIF3E, ELFN2, ERN1, EZH1, GATAD2A, GOLT1A, H3C4, HECW2, IMMP2L, IYD, KCTD15, KLC4, KLRG2, LRFN4, LRRC75B, LRRC8C, LRWD1, MED18, MIA3, MOB3A, MSI2, NARS1, NCF2, NMRAL1, NUCLEOLIN, OTULINL, PDPR, PHYHD1, PLPP5, PNRC1, RAB1B, RIOK2, RNMT, SCRN2, SCUBE3, SGCB, SP100, SPATA6, ST6GALNAC6, TCIRG1, TELO2, THAP3, TMEM185B, USP19, WDR73
Column: Supplementary_Data2.pdf-277-IL21R

Genes (60): AGTPBP1, AP3B1, ARHGEF15, CCL19, CNOT3, COL4A4, COPS7A, DHX34, DPP4, ECHDC1, ERV3-1, FSTL1, GARRE1, GORASP2, GRIA1, HIVEP3, HNRNPUL1, HS3ST1, LDB2, LIMA1, LRCH4, MCTP1, MDFI, MSRB2, MTM1, PARM1, PCK2, PFKL, PLEKHB1, PODXL, PTGR3, PTPRT, PYROXD2, RANGAP1, RBM33, RGS1, RORB, SAMD5, SBSPON, SLC19A1, SOCS6, STAG2, STAM2, STK17A, TAF1, TCOF1, TET2, TMEM94, TTC33, TTYH3, UBA1, UBAC2, UNC45A, USP53, YIPF3, ZNF154, ZNF236, ZNF394, ZNF524, ZNF821
Column: Supplementary_Data2.pdf-278-SDK1

Genes (58): AKR1A1, ALDH1A3, ALDH1B1, C1GALT1, CAB39, CARD8, CHD9, CHERP, CHST12, CMTM7, CRELD2, CXXC1, CYTH4, DCTN1, DES, FAHD2B, FAM20C, FKBP1A, HADHB, HK2, HMCN1, HSPA4, KIDINS220, KLHL22, LAMTOR1, MACROH2A2, MAVS, MCM5, NXT2, PEMT, PTK2B, RAB4B, RBPJ, RNF115, RNF169, RUVBL2, SCAF4, SIK2, SLC22A17, SLC27A1, SLC46A2, SLFN11, SPECC1, SUMO3, SYNM, TBC1D17, TERF2IP, TMEM126B, TOMM22, TRIM21, TSHZ1, UBE3C, VPS16, WDR41, ZFAND2B, ZFTRAF1, ZFYVE16, ZNF362
Column: Supplementary_Data2.pdf-279-NKD2

Genes (60): ABHD14A, AGAP1, ANKRD22, ANKS6, ARHGEF3, ARHGEF35, ARID4B, BCAR1, BTBD3, CALCOCO2, CD276, CERT1, COBLL1, CREBRF, CRYZ, FAM20B, FURIN, GPR137, HARS1, HIPK3, IDH3B, IL10RA, KLHL24, LIMD1, MICA, MTMR4, NAPRT, NECAP2, NEDD4L, NFATC3, PARVB, PIK3R1, PKHD1, PPCS, PTK7, PTPRF, RASGEF1A, SCN4B, SEC24D, SEPTIN7, SGCA, SMAP2, SMARCC1, STIMATE, TAF6, THBS4, TMF1, TOX2, TPMT, TSNAX, TUBGCP3, TUSC1, UACA, UNC5B, USP12, UTRN, WNT5B, ZNF496, ZNF586, ZNF766
Column: Supplementary_Data2.pdf-280-SYNRG

Genes (60): AARD, ACAP1, AKAP17A, APOBEC3C, ARID1A, CD2AP, CHMP1B, CISD1, COX7A1, CYB561A3, DCAF1, DENND2B, DSTYK, EFNA5, EIF2B3, GIMAP5, GPR137B, HORMAD1, IL32, KCTD17, KLHL6, LMO4, LRRC61, LY86, MAMLD1, MAST3, MMACHC, MT1X, NAPA, NAT14, NEXN, NHSL3, NSMCE1, NUP205, OCLN, ORAI2, ORM2, PBLD, PCBP4, PELI3, PGAP3, PILRA, PRMT2, PROS1, PSKH1, RCSD1, RETSAT, RNF135, SAE1, SALL2, SCG2, SH2D3C, SND1, SOBP, SOX13, SPEG, TGFBR3, TLR5, WDFY3, WHAMM
Column: Supplementary_Data2.pdf-281-UBN1

Genes (59): AAMDC, ADCY3, ARAP3, ARFGEF3, ASAH1, BCL2L11, BICRAL, CACNB2, CASC3, CSF1, CSF1R, DIXDC1, ECSIT, ELOVL5, EMID1, FBLIM1, FBRSL1, FBXL5, FH, GALNT11, GREM2, INPP5D, INTS3, KAT14, KIRREL1, LEPROT, LONRF3, LRMDA, LRP1, MICALL1, MIDN, MIMS1, MUL1, NFIL3, NFKBIB, ORMDL1, PDGFD, PDK2, PDXP, PHF13, POLR3GL, PTPRK, RAB11FIP5, SEPTIN4, SFT2D3, SH3RF3, SLC25A26, SMAD9, SNX2, SPCS3, TBL1XR1, TMEM140, TNS3, TRIM32, TSPAN6, UXT, ZNF33A, ZNF684, ZNF888
Column: Supplementary_Data2.pdf-282-KIAA1217

Genes (59): AIMP1, ANKS1A, APBA3, ASB13, B3GNT9, CASP10, CHDH, CSGALNACT1, CWC27, ECD, EIF3H, ELMO1, FBXO27, GBP5, GRK6, HDAC4, KMT2C, LACTB, LINS1, LPIN3, LYST, LYVE1, MB, MEGF11, MEX3A, MYD88, NDUFS2, NFKBIL1, NUBP2, PDE1C, PHB1, PRX, RABEP1, RABGGTA, RBMS2, RFLNB, RIGI, SCML1, SETD2, SLC25A27, SOX9, STAT1, STX7, TFF3, TINAGL1, TNS2, TRMT1L, TWSG1, UBALD1, UBE2L6, ULK1, ZBTB14, ZBTB9, ZNF106, ZNF189, ZNF24, ZNF398, ZNF581, ZNF8
Column: Supplementary_Data2.pdf-283-BAHD1

Genes (59): AKAP12, ATOX1, ATP6AP1, BAP1, CDYL, CFI, CLASP1, CLEC16A, CMIP, CNTN1, COG8, CRYBG1, DAAM2, EFEMP1, EPDR1, EVI2A, FAM89A, FGD5, GALNT5, GLB1, GPR65, HAGHL, INPP5K, JOSD1, KANK3, LDOC1, LRRC20, MLST8, NBEAL1, NR0B2, NR1H3, PCSK7, PEX11B, PHF2, PLD4, PLRG1, PLXNA2, PTAFR, PWWP2B, RAB17, RELCH, RHOT1, RIMS4, SLC43A1, SNX20, STRIP1, THEMIS2, TLK1, TNFRSF1B, TRAF1, TRAF3IP2, TRAPPC6A, UBL7, UQCRC1, ZHX3, ZNF646, ZNF71, ZNF805, ZXDC
Column: Supplementary_Data2.pdf-284-DMTN

Genes (58): AGFG2, ATXN7L1, CCDC8, CCDC85A, CDK7, CHAMP1, CREBL2, CREBZF, CTDNEP1, CYB5D2, CYP20A1, DCAF16, DHX9, DSG2, DXO, EPC1, ETV5, FAM20A, FBXL14, FXYD1, GALNT12, GTF2IRD1, HECTD3, HSPBP1, HUS1, HYOU1, KLF13, LNX2, MAP4K4, MAPK8IP2, MAPRE2, MBNL3, MDH2, NDN, NNT, NYNRIN, PDHB, PDK3, PIP5K1A, PPP1R9B, PSMG2, RANBP10, RFTN1, SERTAD2, SIK3, SLC25A30, SLC5A9, SYDE1, TARBP1, TENT2, TOM1L2, TXNL4A, UBTF, USP47, YES1, ZFP28, ZNF212, ZNF316
Column: Supplementary_Data2.pdf-285-GSN

Genes (58): AMBRA1, AOC3, AP5S1, AUTS2, BTC, CATSPERG, CDC16, CITED2, CLDND1, COG5, CTF1, DCP1B, DHX29, DPP3, EFCAB14, EFCC1, EMC1, FAAH, GADD45G, GIMAP1, GPRASP2, GRAMD1A, IARS1, IGF2R, IL1B, IRX6, KDM7A, MDN1, MERTK, OGFR, PARD6A, PDE4A, PDE4C, PLCH1, PLEK, PLXNA3, PRRG2, PTPRS, RAB24, RASSF4, RBBP9, RFT1, RIF1, SESN1, SLC12A6, SLC25A46, SLC5A3, SMIM3, SORBS1, TBC1D22B, TBC1D8, TBCK, TBL2, TMEM167A, USE1, VANGL2, WDR81, ZMYM3
Column: Supplementary_Data2.pdf-286-PARP12

Genes (59): ACAP3, ARHGAP9, ARL17A, BOD1, BOD1L1, CAMK2G, CTCF, CYP4Z1, DHPS, DNAJB12, DNAJB2, ENTPD3, EPHA3, EPM2AIP1, FAM76A, FCHSD2, HCAR2, ICE2, IRF4, LIN7B, MSRB3, MYO5A, NAB2, NACC1, NAV2, NMT1, PCYOX1, PDE5A, PGD, PIK3CA, PITPNM1, POGK, RAB12, RNF152, RRP1, RRS1, SCN1A, SHFL, SLC30A2, SLC37A3, SLC67A1, SMURF1, SNX11, SNX27, SORBS3, SUFU, TBC1D9, TICAM1, TMEM131, TNFAIP3, TP53I3, UBR4, UHRF2, VPS4B, VPS53, WDR77, YARS1, ZKSCAN8, ZNF296
Column: Supplementary_Data2.pdf-287-TRIM13

Genes (60): ABT1, ANKRD12, ATF6B, ATP6V0A1, ATXN7, BCAS3, BCAT2, BEND5, BRAT1, CEACAM4, CHCHD1, CHST10, CLDN11, CNNM3, CORO1C, CRNKL1, DNAJC17, DUSP7, ECRG4, ELP6, ENKD1, EPS8, FGD2, GFM2, HAAO, HBEGF, HINT1, IER2, IL27RA, JAG1, LAMA2, MAGEA8, METTL9, OXA1L, PAQR8, PLN, PMP22, PPP1R12B, PPP1R13L, RASGRF1, RILP, RNF5, SEC24B, SEPHS1, SERINC3, SMARCAD1, SSH1, SYNJ2BP, TDRD7, TIE1, TINF2, TMEM273, TMPRSS6, TRIM25, UGDH, VWA5A, ZDHHC8, ZNF219, ZNF226, ZNF467
Column: Supplementary_Data2.pdf-288-DNAJC11

Genes (59): ABHD8, ACAD11, ADGRL1, AGPAT4, BBS2, CCDC183, CCDC28B, CD248, COPS6, DFFA, DUSP22, FMNL3, FRAS1, GKN2, GLI3, GNB4, HPS1, IST1, KLHDC10, KLK10, LEF1, LRRK1, LSS, MAGI2, MECOM, MED21, MGAT5, MICAL1, MLYCD, MUSTN1, NEU1, NUAK2, PHF6, PIDD1, PIP5K1C, PITHD1, PLS1, PLTP, PPARGC1A, PPARGC1B, PPP1R7, PTCHD1, RABEP2, SAMD9L, SEPTIN1, SNX14, SPG11, STAG1, THAP11, TIRAP, TMEM8B, TRIM68, TRIO, ZNF133, ZNF282, ZNF397, ZNF682, ZNF688, ZNF800
Column: Supplementary_Data2.pdf-289-RANBP17

Genes (56): ABTB1, ADAM10, AMY2B, AP2B1, ARNT2, ATP6V1A, B3GAT1, CALHM2, CD3E, CNOT6L, CREG1, CTNNBL1, DACT1, DOCK6, EDC4, EFNB2, EFR3B, ETV4, FAM110B, GFRA1, GPCPD1, HMOX1, HNRNPU, HOXB4, IRF2, ITPK1, KLHL20, LENG1, LMO2, LRRC40, LRRC47, MBTPS2, MDFIC, MITD1, NAGK, NEK1, PAPLN, PCED1A, PLEKHG1, PPFIBP2, PSMB9, RABL6, RALB, RAPGEF2, RASSF1, SLC75A1, SMARCC2, SPATA13, SPATC1L, STAB1, STN1, TBC1D1, TMEM115, TSR2, WARS1, ZNF841
Column: Supplementary_Data2.pdf-290-MADD

Genes (59): ABCA9, ABCB8, ACOX3, ANKHD1, ANKRD13B, ARAP2, ARHGEF37, B3GALT4, CAPN8, CHRDL1, COL24A1, COL27A1, COPS2, CRAMP1, CSRNP1, CTBP1, CXCL12, CXXC4, DEDD, DENND11, DHX15, DKK3, DNASE1L1, DRD1, EFHD2, EFTUD2, ELK1, GAB1, GANC, GCA, GIMAP6, GLIS2, IRGQ, ITPR2, MAGT1, MESD, MFAP3, NCALD, NFAM1, NUMBL, PAN3, PIGN, PPP1R15B, PPWD1, PRNP, RELT, RNF8, SDHAF3, SSR4, TGFBR2, TMEM209, TOMM40, TP53RK, UBE2H, UPRT, VPS11, ZNF274, ZNF318, ZNF606
Column: Supplementary_Data2.pdf-291-ZNF184

Genes (56): ACOX2, ADCK2, AGO3, ARHGEF6, ATF6, ATG2A, BLTP1, BRINP3, CBLB, CCDC61, CCDC88C, CCT7, CTXN1, DCPH1, DENND4C, DOCK7, EGFL7, EMP3, FAAP100, FAM117B, FAM8A1, FKBP7, GABBR1, GIMAP8, HIPK1, HPN, KIAA0232, KMT2B, MALRD1, MED25, MMAA, MRM3, MYCBP2, OLFM1, PGM5, PLA2G4F, PRKCZ, PWWP3A, RCOR3, RHOJ, RRP1B, RSBN1L, SAT2, SCAMP2, SERBP1, SIN3A, SLC39A10, SMIM1, SPG21, SRPK1, STIM2, SUGP2, TBCC, TMEM123, TMEM65, USP24
Column: Supplementary_Data2.pdf-292-SCO1

Genes (60): ABI3, ADAMTS10, AGAP2, AIFM2, ANOS1, AP1S1, APOBEC3F, ATXN10, BCAP29, BDNF, BDP1, CARD10, CASZ1, CCDC71, CCNY, CFAP410, CYP51A1, DDI2, FFAR4, GLIPR2, GPR108, GPRIN3, GSTA4, HERC5, IGSF3, KLHL29, KMT2A, LRRC41, MAGIX, MAP3K8, MDC1, MOSPD2, MXRA8, NMI, NSD3, NSUN5, PLAU, PRKCE, PRKD1, RTN1, S1PR1, SCNN1G, SEMA5A, STIM1, TACC1, TENT4B, TFB2M, TIMM22, TIMM50, TJAP1, TMCO4, TRAPPC13, TTPA, USF2, VPS18, XYLT2, ZBTB44, ZFAND3, ZNF223, ZNF786
Column: Supplementary_Data2.pdf-293-ZNF213

Paper: PMC12486367 (part 5 of 9)
